Paper: PMC7782707 (part 4 of 9)
Source: Rummagene, which extracts columns of genes from supplementary tables. Genes are given as human symbols even where the study used another organism, and not in the table's order.

Column: 41467_2020_20358_MOESM9_ESM.xlsx-MEP-downregulated-gene
Caption: of DEGs were detected in each cell type (Supplementary Fig. 3a and Supplementary Data **6**)  Supplementary Data 6
Genes (671): FCHO2, NEK8, CIB2, CDC42EP4, ADAMTS1, ING2, MEX3A, RNF175, ALPK2, AMD1, TUBB2B, PEG10, TOPORS, DNAJA1, DSE, CNST, RPS10, TBC1D23, PRP4K, VDR, TTYH3, ADAMTS4, TRIM59, NPIPB5, NFATC2, ZBTB2, IL6, EFNB2, CMTM3, WBP11, LUZP1, NHEJ1, H4C3, DCP1A, PRDM2, SLC49A4, WWC2, MT1F, DRAM1, HIP1, NUP58, EID3, RUNX1T1, IQCN, NR2F1, PROX1, SFRP1, SOX7, HEXIM1, IL1R1, RARRES2, NAA16, RUNX2, FNBP4, ASH1L, TNC, GSTT1, SULF2, CNN2, ANPEP, HTR1F, CXCL5, FOSL2, SINHCAF, SLC16A9, FMNL3, HIVEP3, RUNX1, RBBP6, ERN1, DIS3, APOLD1, ANGPTL4, SPRING1, SLC12A7, EPC1, SLK, ZNF317, IL32, KDM6B, PTBP1, HMGA1, SRBD1, ACSL3, MYC, FOXO3, TRIM5, PRRC2C, CBX4, FRMD4A, MYO1D, SSR3, FAM133B, SIAH1, MT-ATP8, SMC5, MT1A, NCOR2, TIGD4, SEPTIN11, IQCK, ABHD5, COL8A1, SHB, ZNF430, CCL2, NPTX1, CPLANE1, EVA1A, FBXW11, EDNRB, MARCKS, UBR5, CYP7B1, ETS1, SIPA1L1, DNAJC12, BCHE, CSNK2A3, KCNA5, ANP32E, PABPC3, PPP1R14B, OPHN1, PRTG, FBL, CTTNBP2NL, SNAI2, MED13, GPRC5A, MDK, LDHD, TSHZ2, GPR20, ETV5, ZNF324, H2AX, FBXO9, NR4A3, HYCC1, TNFSF11, RHOBTB3, PDP1, CD83, LOXL1, HTRA3, TENT5A, SARM1, STEAP1, CXCL3, ZMYM5, LMO4, HNRNPD, GLIS3, ST3GAL1, PDE12, WRN, ARL8A, FSTL3, FAM161B, RRBP1, DCLK2, HOMER1, EML4, KLHDC10, CEBPB, ASCC3, MEDAG, MXRA5, TPBG, WTAP, TOP1, RARRES1, PCNX4, SCG5, KIF1B, LMCD1, TEAD4, SLC35F2, NBEAL1, LZIC, BRD2, LATS2, MAPK6, PYCR1, KPNA2, TIPARP, FAM222A, TAF3, BMP1, GFOD1, EMP1, HIF1A, CPXM1, CLEC14A, MAP3K5, ANKRD37, CEMIP2, TSKU, DNAJB1, HSPA1B, HSP90AA1, SERPINB2, NFKBIA, ASB6, AHR, KIF26B, KDELR2, CAMK2N1, MIDN, CHN1, FOXF1, HIC1, LIMA1, MMP3, MMP2, PRDM1, RASA2, ATXN2, NFE2L2, NNMT, PMEL, FOSL1, CFI, CREM, ZNF331, TM4SF1, SOX4, HNRNPA1L2, COL10A1, DHX9, ABL2, SASH1, TNFRSF8, PRRX1, PCOLCE, TMEM70, SBNO2, TIPIN, HBEGF, NUAK1, RRAD, C11orf96, THBS2, KDELR3, NUCLEOLIN, PHLDA1, PLAUR, CKAP4, SRPX2, DCUN1D3, ZEB2, EIF4A3, NBPF15, CSGALNACT2, RERGL, PMAIP1, ELL, IL24, HNRNPU, EREG, GAPVD1, IFITM1, MT-ND4L, ATG2A, LDLRAD3, PNPLA8, MIF, GAS1, PDGFRA, HAS2, HES1, SLC7A2, ANKRD36, GJA4, NFAT5, ARRDC3, ADAM12, CHI3L1, IL19, C9, COL1A2, DNAJB4, CCL14, CRISPLD1, CREB3L1, NRAS, NME1-NME2, SIN3A, USP10, KCNK2, SPEN, BCAT1, DDX46, SPHK1, CCL11, RIPOR2, DZIP3, STK17A, REL, CD82, EPHA2, S1PR2, AMOTL2, DYRK3, KCNAB1, THY1, RBP5, ATP13A3, EIF4G1, CADPS2, CPM, TRA2B, SERTAD1, FKBP11, UGCG, LMOD3, MARCKSL1, SNCAIP, TP53BP2, SEC24D, COL12A1, HRH1, HMOX1, CCDC34, PRKG1, PLK5, ARC, GALNT2, CTHRC1, TAOK3, H2AC18, IRS1, VCAN, PCDH7, WNT11, NEFH, COL25A1, RSBN1, GOPC, ARF6, ANKRD28, CNTN1, USP39, EPYC, NUFIP2, WDR43, FKBP10, IER3, SAMD5, INTS6, FGF7, PKIB, SMC6, IFFO2, LMNB1, CXCL8, ZBTB35, SLC39A14, RCN3, RAC3, ADM, CLEC11A, SPMIP8, NBPF10, CEP162, SELP, IER5L, CCNL1, KRTAP1-5, CEP85L, ST6GALNAC5, GPBP1, CCN4, FNDC3B, TMEM150C, CCAR1, TAF1D, TVP23B, MAFF, DDX21, BRD4, MSC, SNF8, RBMS3, LY6E, ARHGAP42, TWIST1, GPR88, NICOL1, CTSC, ZBTB21, ELL2, EYA1, CHST3, MSH6, GNG5B, CTTNBP2, FKBP14, GLRX, CHRNA7, LFNG, KLF9, GADD45B, CHORDC1, C3orf52, TENM2, ENC1, PHLDA2, DNAAF2, RBM19, CLMP, OSBPL8, NXF1, CXCL1, PDPR, SERPINH1, CDH11, DNAH6, NFKB1, CH25H, SRM, OLFML2B, ARL13B, IGF2BP2, TNFRSF10B, INHBA, DDX6, OGFOD3, RLF, BGN, VCAM1, CA13, AASS, UBE2S, TNFAIP6, GPX8, TCF7, IQCJ-SCHIP1, POLG, VSTM2L, FST, PPIB, USP12, VGLL3, ZCCHC8, CTSK, EED, TASOR2, HLA-E, FSCN1, YES1, NOLC1, MAP2K3, PCSK1N, TNFRSF12A, CSRP2, UVRAG, RBP1, GLG1, IQUB, RB1CC1, TNFAIP3, CEBPD, PPIL1, KAT6B, CSRNP3, BACH1, MACROD2, PGAM2, CDC7, FRRS1L, LIFR, EPB41L3, HSPA6, MEST, TLE4, NET1, DNMT1, ABHD17B, PTK2B, ZNF552, GLTP, ZNF628, NUDT4, ADAM17, TRIM41, ZNF90, ASAP1, GPR22, IGLL5, APOE, RAPGEF2, NFE2L3, DCP2, LCORL, NBPF14, TYMP, ICAM1, LPIN2, FAM20A, SIK1, FAM193A, PGM3, FNBP1L, WDR86, NACA2, MLLT1, PAPSS2, TLNRD1, DKK1, COL5A2, ZHX1, RBM25, REV3L, BAZ1A, RSRC2, DIO2, C2CD5, IL1RAP, JMJD1C, LTF, ANKRD36C, TSC22D2, STC1, CEP70, FNDC3A, WNT2, IDI1, KLF10, CEMIP, DNAJC10, CDKN1A, ZNF791, RPSA2, SAMD4A, MYO10, ACKR1, BOD1L1, ARID5B, WNT5A, STAT1, S100P, PHACTR4, HNRNPAB, HIPK2, IVNS1ABP, TCIM, IL10, MXD1, MT-ND6, RAI14, ANKHD1, PDE10A, MYH10, SLC7A11, FAM81A, H3-5, SOCS1, GON4L, NME1, DUSP16, NUAK2, PUM3, CXCL6, LOX, CRISPLD2, SCLT1, GATA6, MT1M, TSPAN5, FOXO1, HAPLN3, STAM2, HSPA1A, SOD2, PSD3, ZNF569, THBS1, NRIP1, RPS17, IRF9, COL3A1, TSPYL4, ZNF804A, TPM4, IFITM2, ZNF486, SMC2, SLITRK5, RGS16, MYCT1, NAT14, COL7A1, BEND6, PUS7, TAF5, EEF1G, SYT10, TGM2, ZFAND2A, ANGEL1, NAP1L3, PIGH, LDB2, FJX1, SCX, NRN1, NOP14, MME, MAP3K8, NTM, POSTN, HOXD1, ZZZ3, CDK12, ZBTB7A, CDC42EP5, EGR3, BASP1, ERRFI1, ST3GAL6, MFAP2, SRSF10, IFNGR2, PPP1R15B, PTX3, EGFL6, NBPF12, SKIL, PIM1, CARMIL1, VASN, HSPH1, CLK1, IFI30, UBE2V1, EPSTI1, CXCL2, COL5A1, CGNL1, MEIS3, CSGALNACT1, KAT6A, HSPA12A, COL1A1, SMAD7, SLC38A2, BMP2, GSPT1, RFX3, NR4A2, SFPQ, CHD1, IRF1, H1-2, AMH, PLAT, TCERG1, QRSL1, PLK2, EDIL3, KLF4, LGALS4, SYNE1, CACNA1G, AREG, KIAA1328, ANGPT2, NAMPT, LYAR

Column: 41467_2020_20358_MOESM9_ESM.xlsx-EC-upregulated-gene
Caption: of DEGs were detected in each cell type (Supplementary Fig. 3a and Supplementary Data **6**)  Supplementary Data 6
Genes (1286): SLC2A6, GAL3ST4, ZNF419, ITM2C, YPEL4, RHOH, POU5F1B, PLPP1, AHRR, FEZ1, ITGB2, GATA3, DCN, CTRB1, CCDC102B, CDH13, PIK3IP1, ABCA8, CREB3L1, PLCH2, FBXL13, SDC1, RGS5, PCDH12, PLA2R1, ITGB5, KRT14, LRRN4CL, MT-CO3, DGKD, ARHGAP4, RAB34, RIMKLA, SWSAP1, MS4A6A, DAAM1, MATCAP1, SPINK7, GJB6, CD2, RTN4R, QPRT, DOCK10, CD34, VSNL1, CDKN2C, HCST, PDE4A, ARHGAP9, FSIP2, RAB31, STEAP4, EPDR1, C11orf21, MYBBP1A, RHOF, PRELP, GPR37L1, NOL3, ACKR4, HEY1, CYBB, POU5F2, LY6E, TMEM71, PCLAF, EFHC1, PSMB9, MATN2, GRAMD2A, GAREM2, GJC1, S100A14, CCL5, KLHDC8B, CSF3R, BMP1, CAPNS2, TNXB, ZNF185, EFEMP1, GPX2, KLRC1, CLEC3B, UNC119B, ANKRD35, KRT4, ATOH8, CAMK2N1, C1QTNF2, LAT, TXK, SCARA5, GBP5, AQP3, ADAMTSL2, FCMR, GPR171, CXCR6, MFAP5, POSTN, C1S, ZFHX4, TLE2, HOXA13, OLFML3, SLC24A3, PARVG, ISCA2, PRSS23, SHC2, RUNX3, HLA-DMB, KRTDAP, PHYHIP, PDGFRL, HTR2B, ZNF208, PRXL2B, SIGMAR1, LGI4, FAIM2, CCL3, SNRPN, IL17A, F3, ADAMTSL5, TGFBI, IL18, PLA2G7, CACNB3, DENND1C, GABRE, DHRS3, CTSA, SPOCK2, IVL, LRRC45, PLVAP, TSC22D4, MITF, S100B, CABP4, EXOC3L1, DIPK1C, CXCR2, POGLUT2, CCDC8, CALML5, FBN1, ROR1, TMEM120B, PLP1, FXYD2, TRIM2, FABP5, AGBL5, GPNMB, GUCY1A1, ADAM8, PLA1A, SNURF, GABRG3, KCNK3, CD44, NAA38, RAMP1, THNSL2, LYZ, SEZ6L2, NGRN, C3AR1, XG, PGF, COCH, LCP1, HLA-DPB1, ENTREP3, RXRG, UBXN10, COL5A1, MON1A, DOCK2, CEBPA, RSPO3, TMEM176A, LRRC17, PTPN22, EFEMP2, REM1, RHCG, TMPRSS11D, KAZALD1, CYFIP2, CARF, NFASC, TRAF3IP3, CALHM2, CST7, ADAM33, SPSB2, TMEM175, CTSK, PGCKA1, SUSD3, ALDH3A1, PTGES, TRIM29, TRPV2, ADAMTS2, IL2RG, PI16, REEP1, IL1R2, FXYD1, ADAMTS7, ZNF683, PCOLCE2, ZNF469, LUM, CDH6, PRKCQ, SAXO2, SPMIP4, NDUFAF5, GABRD, THBS2, PORCN, CD1C, AKAP19, LTB4R, COL15A1, ESR1, BTNL9, ST6GALNAC5, RGS1, TRAPPC1, ARHGAP1, BGLAP, ZNF93, COL16A1, INAFM2, IGIP, UBE2T, GIPC3, UNC5B, COL10A1, CPB1, KCNMB3, SBSN, PDZRN3, JAML, AKR1C3, PTN, TRAM1L1, PTPRCAP, ATIC, MCOLN3, C1orf54, CCL3L3, KLRG1, CYB561D2, SPN, CCDC120, TSPAN11, TFAP2C, KRT19, LOXL1, OXNAD1, SPON2, MMP10, ADHFE1, PPP1R9B, HMCN1, RSPO1, AHNAK2, PRKCB, EPHA3, PLD3, CA4, HBB, TAPBPL, LY6D, PDE7A, LTBP4, RGS10, SPRR2A, LSAMP, IL21R, CPPED1, TP53INP1, HOPX, CCND1, ADAD2, CTHRC1, SMCO3, SIPA1L1, GZMH, PERP, WT1, FATE1, CLCA2, IL7R, ZFYVE21, RITA1, VWC2, JAG2, SCN4B, COL14A1, PRLR, KCNN2, DCPS, C16orf54, CD84, HLA-DQA1, PCOLCE, TEKT4, ZNF32, MED20, GATC, FADS2, ZBED2, CKB, B3GNT9, ITK, COL6A1, PTGDS, CD96, CXCL11, PKP3, SLC45A3, CHPF, CLEC14A, NOTCH4, COL21A1, ITGA4, DSN1, ZNF646, TNFRSF4, RALA, JCHAIN, XCL1, HDAC6, FCGR3B, LYPD3, A2M, GCAT, SIPA1L2, DIO2, RNF166, IRF8, IL10RA, PAG1, GFRA3, RTN2, OXLD1, SDC2, NPPC, CSF2, RASGRP3, DPT, FN3K, C11orf24, PRR15, SH2D2A, GPM6B, ARHGDIB, TMEM130, GZMB, RIN3, HOXC9, COL3A1, DGKA, QRSL1, ESM1, AEBP1, LAMA4, NATD1, CLIP3, PRRT2, THEM6, IL11RA, EFNA5, ZNF101, TMEM100, LY6K, C14orf93, SUFU, ABCA6, CCL18, MATK, BMP6, MMP1, CALN1, CD3G, TC2N, TRABD2B, CCDC121, VPS25, PLEKHB1, UROS, CSTA, SLA, ENTPD1, HBA1, HOXB2, LTBP1, ACAP1, HOXA10, CPT2, STON2, MLPH, CRIP1, FCGR2B, GPR183, NPW, PDE4DIP, BMPR1A, OMG, FIGN, SPNS3, DTD1, NOX4, F2RL3, CELA3A, COL12A1, STK32C, RABL2B, NOX5, KRT13, GLIPR1, CFD, ZDHHC3, CTSW, SPRR3, SPINK6, SGCD, THBS4, MPEG1, CXCL14, KLK12, ATP1B2, COL5A2, SLC29A1, PLXNB1, PCP4, SAAL1, HECW2, FKBP1B, PDE5A, MED25, THAP8, SPRR2D, TMEM255A, PYHIN1, SH3BP1, ADA2, CD69, CLIC3, CORO1A, DYNC2I2, IKZF1, TPO, COL5A3, CABP1, SYTL1, NUDT18, SHCBP1, IGF1, FCGR2A, UBE2C, HAND2, ING4, KIAA1755, SLC17A7, LRRC61, RGL3, PRR16, AVPR2, NXPH3, DOLK, C1QB, TNNT3, PRSS1, SEPTIN1, PRIMA1, CCL4, KLHL29, PCDH7, LAMP5, LGALS3BP, CDK5, WIPI1, LRP1, GPER1, ATRN, NCR3, ASS1, TNF, SHISA2, PMM1, ANKAR, DTX3, S100A9, FAM162B, RAB24, RETREG1, GAS6, PRR29, PDCD1, RNFT2, LARGE1, PRND, KRT6A, WAS, CPM, ARSG, CD1D, COL9A3, RAD52, DOK5, C2orf68, OSR2, MAP9, SEC14L2, ICMT, ACE, RNASE4, ZNF320, SASH3, ALDH1A2, SDC3, COL1A2, IQGAP2, LILRB5, RASSF4, GSN, CC2D2A, ITGAL, PI4K2A, FERMT3, GRAMD4, YIPF1, MRGPRF, TMEM204, SELPLG, CD8B, PTGER3, KRT5, HSPG2, NBPF3, KRT16, SH3BP5L, GLIPR2, FAM185A, ENTPD2, MBP, CA12, ADAP1, TRERF1, MALL, PRDM8, ACTC1, DPYSL3, CLPS, DENND2A, LMO3, S100A2, KRT6C, TYMS, UTS2, LSP1, IGDCC4, SEMA5B, CNTN1, MT-CO1, S100A12, IRF4, ADH1B, CA2, TMEM59L, MFGE8, ARHGAP6, ADCY3, PDGFB, ACTG2, TZMP1, CHRDL2, MMP11, PLEKHA4, COL4A1, ACOT13, PTPRC, CAPG, COL7A1, CXCR3, SOD3, SVEP1, GJA4, S100A8, TMEM45A, DOK2, NBL1, SCN7A, RERG, MGARP, RNASE6, CLEC10A, PLK4, TMPRSS11E, CD3E, PTGDR, PHOSPHO1, IL15RA, COPZ2, TMEM200B, PLEKHG5, FILIP1L, EPYC, WNT9B, TRAT1, EFHD1, CALML3, SLC35B2, FHL2, CA11, TBC1D10C, GLT8D2, CPE, ERMAP, ZBTB32, DKK3, TSPAN2, BIN2, MFAP2, CYTIP, KYNU, MAF, SYNPO2, LCK, TMEM176B, HLA-DPA1, KBTBD3, TMEM74B, SMYD4, BCL2, TP53AIP1, SORL1, LPAR1, CDYL2, SDSL, CPXM1, ABHD14A, SP140, TBX2, WNT6, SNCA, E2F7, VASH1, VWA1, PLAC8, ICOS, SPP1, ZBP1, RPL39L, FXYD3, APCDD1, UCP2, BAG2, C3orf18, GPR65, PRAC1, SMOC2, PDE3B, IL20RA, EVI2A, CP, SH2D1A, PPT2, HSD17B3, TMEM187, RBP7, ENPEP, TMEM40, RHOBTB1, CPT1C, ISG15, CD53, SULF2, CD74, ZNF585B, SLC14A1, VPS33A, RGS14, F12, TNIK, SPRR1A, PCED1B, BCL11B, CCR6, TEKT3, IGFBP3, STEAP1, THBS3, MS4A1, TP63, S100A4, BRD3OS, LMOD1, SFRP1, ZNF174, COL4A2, TSLIG1, TCF21, ARHGAP15, ALPL, YPEL3, L1TD1, GNG2, TSC22D3, CD5, FOLR2, CENPM, CILP, LRRC15, PTPRD, SOX6, PLXDC1, EVI2B, LGALS1, DENND2B, SLC6A6, STK17B, C1QTNF12, P2RY8, CCL21, ELANE, TSPAN32, NOTCH3, ARHGAP20, GSTM5, GNLY, ANK3, FAM114A1, SEMA5A, HTRA1, PHGDH, SELENBP1, FCGR3A, MMP23B, HTR2A, HOMEZ, ZAP70, TMEM37, MMP9, SSC5D, POMC, PTPRS, IFIT1, SV2B, ADAMTS18, ROR2, CRABP2, PITX1, PLEKHG3, PRUNE2, LST1, EDNRA, AGPAT1, HOXD11, DHRS4, SMAD6, KANK2, SGIP1, RARRES2, ADAM12, PPIL2, C6orf132, DAPL1, MMP3, CLDN4, PCDH18, ABCA9, GUCY1A2, HSF4, TCEANC2, TPPP3, CLMP, OLFML1, PLAC9, COLEC11, MS4A7, COMP, TAGAP, COL17A1, MORN4, KRT1, S100A7, DOCK6, ALOX5AP, FABP4, PROSER3, RIPOR2, CPNE4, CYBA, C1QC, MPPED2, EYA2, PBX4, SPRR1B, DORIP1, HLA-DRB5, CLEC2D, TSTD1, A2ML1, THEMIS, LPAR2, TCP11L2, KLC3, COXFA4L2, CD3D, SERTM1, CHRDL1, CXCL12, FHL1, ATP2A3, RGL4, GDPD1, KRT34, CCND2, AOC3, TREX1, SCPEP1, GUCY1B1, GAS2L1, ADCYAP1R1, MAP6, CEP126, SCTR, RAMP2, CCDC152, FAM53B, PCTP, FCER1A, FIBIN, ECM1, MEIS3, ITGB8, NCAM1, SLC16A5, RCAN2, AKR1C2, SUMF1, PKP1, APOE, GFRA1, NEXN, TIGD6, OLFM2, RAB25, CCL22, PLXNA1, ITIH5, BARX2, NOL4L, CD99, LTBP2, OLFML2B, LAMC3, SERPINB3, ABLIM2, IL24, UNC5C, B3GNT3, XCL2, LY6H, CIITA, MAP4K1, SEMA3F, NFATC4, DUS2, CHST3, SIAE, F10, RAB17, FNDC1, HSD11B2, FAM180A, PDE1A, HLA-DRA, THY1, TBXA2R, PTPN5, MMD, PRF1, PTPMT1, BCL2A1, APLNR, L1CAM, FAM184B, KRT15, GBGT1, SGCE, SPINK2, HSPB2, OGN, CD52, PLEK, USP18, FGF7, CRIPTO, CERCAM, OSBPL7, SLC10A3, SPINT1, LOXL3, BATF, MLEC, SFRP2, DMD, ERBB3, ITGA11, AGRN, SFTA2, SYNM, COLEC12, COL18A1, ZNF780A, RNF135, GPX7, ZNF205, P4HA2, KCNS3, STMN3, PDGFRB, DSC3, MGP, DHRS12, NEGR1, ARHGEF18, CDON, TNN, NLRP3, SOX5, F13A1, HAGH, GPR132, KCNJ8, PSD3, ZNF625, PRRX1, HTRA3, CLMB, MGAT3, ECM2, PTHLH, ARHGEF25, SYTL3, CES1, LAPTM5, PTPN21, MROH6, FPGT-TNNI3K, FCN3, RGCC, HEPH, SLIT3, SGCG, MICAL1, AIF1, ALPK3, MS4A4A, NCKAP5, SMUG1, UBE3B, CEP295, S100A1, GPR146, FN1, CD8A, PPP1R14C, IGFBP5, PEG3, SLA2, EEIG2, TRIM66, DES, RBBP9, APOBEC3H, ISL1, STAT4, ERAP2, KLRD1, NEURL1, PTPRG, SIX2, ARHGEF17, ENPP1, FAM20C, MAPK10, TPRG1, TMEM98, MFAP4, CCDC73, FAT1, CTSC, CCDC180, TNFSF13B, FBXW9, KCNMA1, APOC1, COL13A1, LURAP1L, CCL26, EMB, SERPINF1, FMNL1, DZIP1, NAGPA, DNAAF3, PPCS, ATP8A2, CD247, GPR15LG, GZMM, MAL, CCN5, ARRB2, HPSE2, B3GALT4, PTGFRN, GALNT16, TP53I11, RASAL3, OLFML2A, COX4I2, SCG5, CRCT1, TNC, SLC12A5, CRIP2, CD6, LRRC20, MMP2, ANGPTL2, ADAP2, PEBP4, IL2RB, LOXL4, CTSF, RCN3, TTLL12, SERPINB5, TRIM41, TMEM140, BAIAP2L1, FAM25A, KLK10, GREM1, CHI3L2, APBB1IP, MYL5, SFN, KLHL22, PODN, AGTR1, SPRR2E, XRCC3, BGN, CD48, C1QTNF3, CCDC9B, KLK11, INPP4A, PODXL, PCSK1N, EDN3, FGFBP2, CD300LG, CYREN, BMF, DNAJB5, ZDHHC1, ASPN, KCNB1, PTK7, SERPINB13, PDGFD, LAIR1, MYPOP, HBA2, CADM3, CCDC71, EPHB6, SPATA32, ABCA7, KLRB1, MUC21, CD27, DGKI, CCDC80, ECE2, C1QA, GPR34, TNK2, VIT, LGALS7, ABI3BP, SPESP1, PCK2, RUNX2, GRK3, MYCBP, PPL, ADAMTS5, COL4A4, SAMD3, MRC2, COL6A2, GABARAP, CD7, DEFB1, STN1, DISP1, CXCL9, HLA-DOB, CES4A, TNFRSF18, RASA4, H1-0, MYLK4, ARHGEF4, MTMR11, SYDE1, EPHA5, CYSLTR1, CSF1R, AKR1B10, FBXL2, SLCO2A1, MN1, ATOSB, CD4, FGFBP1, PARP8, LGALS9, GZMK, PASK, COL1A1, CD163L1, RGMA, P3H1, TIGIT, FBLN2, IFNG, ANO1, RFESD, ELOVL4, CBR1, TNS4, SPARC, GPRIN3, C16orf89, CCDC39, ZDHHC12, RNF123, CRNN, NKG7, RAB23, WNT16, VPS13D, OSTF1, RBAK-RBAKDN, EFS, LPL, C1QTNF7, MAL2, ADAMTS12, CNTD1, SAMSN1, UQCC6, FBLN5, CARS2, COL6A3, TDRD6, TTC38, RAC2, SIT1, PSTPIP1, CHST14, ANGPTL7, FHL3, P2RY10, CFP, CERS4, FAM20A, ELMO3, SEMA3C, CXCR4, CD248, EID2B, SKA3, ACP5, SFRP4, CXCL10, LENG9, ADGRD1, PDLIM3, EGFL6, NMU, VAMP8, SERINC2, ANTXR1, SLC2A14, DOK4, GPSM3, PLTP, GZMA, PTPN7, NKD2, HIGD1B, TMEM38A, JAZF1, LEFTY2, CYP2S1, PI3, FRAS1, RASA4B, KRT8, MPZ, VEGFD, ZMYND12, ST6GALNAC2, RAMP3, ANKDD1B, ISLR, GREB1, MPPE1, EXO5, TYROBP, DPEP2, LYVE1, ELFN1, MYOC, GRN, CTSD, NUDT22, MXRA8, NHLRC3, SEMA3G, UPK3BL1, PGR, RASGRP1, SLURP1, CRHBP, KLK13, MXRA5, KRT6B, SCUBE3, TNFRSF21, CLDN15, MAST3, HSD17B6, ABCC9, TLCD4, WFDC1, C2, LGALS7B, MEIS1, ALDH4A1, SAMD13, CCN4, CFH, INSR, ANK1, SLC16A3, CCR5, KLRK1, MR1, LTB, CDH24, SCML4, TUBG1, MFSD6, LCN2, STAP1

Column: 41467_2020_20358_MOESM9_ESM.xlsx-EC-downregulated-gene
Caption: of DEGs were detected in each cell type (Supplementary Fig. 3a and Supplementary Data **6**)  Supplementary Data 6
Genes (775): RAB3B, CHD1, RNF138, ICAM1, IL33R, DNAJB1, SERPINB9, MARCHF3, CCNB1, HILPDA, SLCO2B1, SP4, LRRC40, CGAS, LYG1, TRIM21, ARC, DCUN1D3, DCTN4, NOLC1, SCX, RBM8A, RP1, IFRD1, TAMALIN, HOMER1, MT2A, AXIN2, GPT2, ZNF628, CLK1, COQ10B, MEX3A, SOD2, UBR1, RELB, CHAC1, RIGI, BRD2, LRRC3B, MTSS2, PDE10A, PRICKLE4, HS3ST1, TMEM217, ABTB2, MOSMO, UPP1, GADD45G, SERPINB8, ZNF267, TRIM16, MOB3C, ATF2, NACA2, ITGA2, H4C3, SPATA6L, H2AC12, RAB3A, SOX17, EMILIN2, CYP27B1, H2BC21, HSPH1, TIPARP, NGF, AKIRIN2, MAP2K3, PPP1R15A, KRT7, BIRC3, KCNJ15, RUNX1, TNFRSF12A, CARMIL1, PLCXD1, TBC1D4, H4C5, E2F6, CCDC148, MARCKS, TLL1, KBTBD11, GRAPL, KCTD12, AGAP4, PLEKHG1, CENPN, ZNF844, DIPK2A, HSP90AA1, EPHA2, RAB5A, RBM11, MTHFD2, DDX3X, CKS2, ETV6, SBDS, CCL7, ABHD17B, TAF4B, G0S2, NOM1, EPC1, GPM6A, PHLDA1, ZNF667, ABCB1, INTS6, SCN9A, H4C2, PHLDB2, SERTAD4, DUSP5, C9, NPTX2, ITPR1, FOSB, JMJD1C, CFAP161, RGS7BP, MT1A, PLN, NUFIP1, LRP2BP, PPM1J, TXLNB, ACVR1C, INO80, SP6, PNPLA8, FKRP, NOL10, NUPR1, DDIT3, ATAD5, FZD10, ZNF503, SETD9, ETS2, H4C4, APOLD1, RBBP5, LIPG, RNF148, MSX2, DIO3, SLAIN1, SCGB3A1, SENP5, GRPEL1, INSIG1, DCAF1, WFDC2, MAFF, BNIP1, DOK3, MLF1, BTBD19, SLC9B2, TAB3, NLE1, TNFRSF10C, MRAP2, PCDH10, NOP16, FAM184A, ZKSCAN5, HYPK, CYP1B1, MYRIP, DUSP16, NFIL3, TRIM73, DNAJB9, NUP210L, SLAMF1, HSPA2, DDX43, CXCL2, STOX1, IZUMO1, MEPCE, HMGA2, TIFA, H2BC18, ARL5B, TRIB3, HRCT1, ADAMTSL1, PPP1R10, NPHS1, NUAK2, SRSF3, OTUD4, SEMA4A, CYB5D1, PPM1D, TRIB1, SELP, ZNF749, ZNF100, TCEAL2, MAGIX, SLC6A2, KLHL21, ZXDC, PRKD1, NABP1, TSC22D2, TEAD4, SMC5, RRP12, VDR, RELT, MSX1, PRKAG2, BZW1, GJA1, BEX1, PMAIP1, PDE12, EXOSC6, ABL2, TAF13, MTSS1, U2AF1, EPC2, MAP3K21, ASB6, CDH2, NPIPB11, PLK2, ZNF697, NUP153, HSPA6, ERI1, PM20D2, HPS5, HSPA1A, GADD45A, F5, C2CD4A, NR3C2, TPSAB1, NEDD1, SYNJ2, THBS1, TOP1, LSMEM2, GNG5B, GNG4, UTP20, HAPLN1, EPHA7, ZNF787, BCL3, SDE2, CKMT2, ELP5, ADAMTS3, ATP5MGL, HTR4, HIVEP3, FOXJ1, DLX2, ZBTB35, DEGS2, LMNB1, CEACAM19, DTX4, KHDRBS3, TASOR2, ARID5A, CBR3, KCTD9, NUDT11, PPP2CA, DNAJA1, RRN3, NXF1, BTC, NRIP3, ETF1, TEX14, PYGM, NUDT10, POU3F1, TFAM, ODC1, KCTD4, BCL10, HAMP, ZBTB21, BBS5, HDC, DNAJB4, TM4SF1, CCL16, TRA2B, HNRNPF, CYP7B1, DBF4, H3-5, CMKLR2, DTL, CHAC2, RLIM, DNAJC11, ZNRF3, RNF19B, MILR1, USP36, ZNF134, ZC3HAV1, GH1, TNNC1, PEAK1, IER5L, IL6, TIPIN, NSUN6, PFKFB3, ARF6, L3MBTL3, MYC, CCSER1, NOP14, RAPH1, RPS17, PDGFC, SLC25A44, AR, H2AX, LRRK2, GCLM, TMEM51, SRFBP1, SPRY1, SACK1G, IRS2, NBPF20, GGT7, NCAPH, CCL2, HSPD1, EPOP, ZBTB9, CTSG, TUBA1C, CACNA1A, SLC38A2, MFSD2B, SPOCD1, SLC9C1, BTBD7, UGCG, SUPV3L1, HERPUD1, SBNO2, RASD1, MIDN, SERPINB2, SPAG5, B3GNT5, IRX5, ADAMTS4, TNFRSF10A, COQ10A, CXCL3, ABCG2, LIMK2, ZNF623, TCAP, ST6GALNAC3, DLL4, SHLD3, MED24, AMD1, LIPE, LRRC59, RTL5, EGR3, USP12, SLC22A4, PLIN2, TSLP, DNASE1L3, LGALSL, MT1M, MEDAG, EML4, ISG20, PCDHGC3, PABPC3, PTGIS, B3GALNT1, ZNF518B, H2AZ1, IER5, EVA1C, SLC25A25, DYRK3, LDB3, CTR9, YBX3, USP27X, RFWD3, SHB, H2BC5, NEK6, SLC2A3, NFKBIA, PGAM2, CA13, MARK2, GDF3, H2BC11, TMEM268, ECT2, CEBPZ, EID3, CDKN1A, ARRDC3, TEX30, NAMPT, DUSP6, EGR1, ZNF300, NKX3-1, ABHD5, ADGRF3, MAPK6, AASS, DDX21, TMEM70, CHKA, ST3GAL1, CCNL1, PKIA, PHKA1, UBE2S, TXNL4B, SPSB1, NHS, SEC24A, GTF2H4, RDH10, ICAM4, SDCBP, CYP2C9, PDE4C, NPNT, MAT2A, RAB3IP, AKAP12, SEMA3D, CEACAM21, SRXN1, RASEF, KCNJ14, KLHL13, DAPK1, SFPQ, BTAF1, CXCL6, STXBP6, CYP4B1, EIF3CL, SLC20A1, KMT2B, ARHGAP19, TRAF1, SACK1D, ZNG1B, RTN1, GSTT1, KANK1, ZSWIM5, FAM107B, GABRA2, MB21D2, CITED1, MT-ATP8, RBM15, EFNA2, PALS1, RADX, FKBP1C, UAP1, BANK1, PRX, CDK5R1, ELOC, PRAG1, CDC20, ENO3, GADD45B, KITLG, LIF, HMOX1, MOCOS, EGLN3, SCAF8, STX11, CWC25, AREG, FGR, ATF3, ESCO2, USP2, ELL2, TXN, PIWIL2, ADGRG6, ASNS, TNFRSF10D, DHX38, LYPD5, SRF, PRR19, XBP1, NRIP1, COA7, CSRNP1, WTAP, TRIM58, RIPK1, FMO2, KLHL15, PRPF38A, SIRT1, TFPI2, CTAG2, LDLR, KPNA4, LAMC2, CDK17, SPAG9, TBX1, SPIN2A, RAB33B, RYBP, CEBPD, AMH, SPRY2, TBC1D9, SIRAL2, VIP, SNX16, RUMY3, ADRB2, PHKA2, ADM, THBD, HNRNPA1L2, SNAP91, GPATCH4, NBEAL1, PLAUR, PELO, KDM6B, RBBP6, FNDC4, ABCF1, PROX1, KIF21B, RARRES1, C3orf52, TFPI, DNTTIP2, BATF3, HNRNPA3, ERN1, BACH1, NUP98, MAP1LC3B2, WDR86, TP53BP2, TNIP3, WDR47, ACR, NEK10, NME1, MFHAS1, ITGA2B, KBTBD8, FRMD6, CETP, DOCK5, CCL19, SGK1, KLHL14, PCSK6, UBE2V1, CTTNBP2, ADAT3, HS3ST2, SEMA3E, F8, MCTP2, PNO1, NNMT, DNLZ, HOXD1, UBC, EHD1, FASTKD2, CPEB2, PLA2G2A, H2AC18, CYCS, IGLL5, PPRC1, ADNP2, PIM1, FGF18, NFATC2, GNAI3, SMARCD3, ZNF184, SLC9B1, FAM222A, TNFAIP3, ADAMTS1, CCRL2, H4C8, UGDH, SELE, NBPF15, DONSON, SLC16A7, FLVCR2, ENTPD7, CHIC2, LONRF3, ANKRD42, ING3, HAS1, CPA3, NUP58, NUDT4, CXCL1, CHORDC1, CHML, SMN2, PLEKHO2, MPP3, PRR5L, ELF1, IRAK2, CAVIN2, EPHB2, IL11, RBP5, CSNK1D, NPAS3, RINL, MARVELD2, SERTAD1, GALNT15, TUBB4B, ATP13A3, KIT, SGMS2, GCNA, PCDHB3, USP38, MSC, LMTK2, EMP1, FOSL1, ZCCHC3, SLC7A11, FOXI2, LRG1, CNKSR3, HMGA1, SLC9A7, RASGEF1B, ITLN1, MOK, KLF5, GAR1, KCNMB4, ZNF800, H4C1, HBEGF, BYSL, BCAR1, PLEKHO1, SLC4A7, ELL, CDC42EP2, DUSP4, BMP2, ZSWIM6, NCOA7, HEXIM1, RUMY4, HSPA4L, SMN1, RGS13, CCDC68, IL7, TSPAN5, LRCOL1, ZFAND5, RASL11A, NBPF11, PON3, DNMBP, CCL8, TXNRD1, GOLM1, ADGRG3, BRIX1, UBXN6, JUN, ADAMTS9, LDHC, RPRML, GMEB1, PSAT1, TLE4, SFMBT1, ULBP2, NECTIN3, CAV3, RAB20, ING1, HSPA1B, MLLT11, CFAP90, ETV1, DIS3, JUND, ZNF470, BMP4, CSF3, TCHH, PNP, UTP23, SEMA3A, LRCH2, HP, C6orf141, MYCN, BAMBI, NUP50, MAFB, MYO7A, NDRG1, FAM169A, HDAC9, PDK4, RINT1, GNG12, CFAP45, CREBRF, MYO15A, PRTG, HAPSTR1, METTL1, SQSTM1, MEIS2, KALRN, ARL6IP1, CDKN1C, BDKRB1, IRX3, FAM110B, THAP2

Column: 41467_2020_20358_MOESM9_ESM.xlsx-LEC-upregulated-gene
Caption: of DEGs were detected in each cell type (Supplementary Fig. 3a and Supplementary Data **6**)  Supplementary Data 6
Genes (321): KCNN3, CFH, PI16, VEGFD, MT-CYB, NTAN1, PDLIM3, NTS, ATG7, SYNGR2, GREM1, SREK1IP1, TRIM38, HBA2, MPC2, GNPDA1, S100A9, FIBIN, UCP2, CREG1, CYBRD1, FN1, S100A8, HMOX1, AKR1C3, BCR, EXOSC7, VPS25, SPARC, SDF2, CAPG, SIN3B, MT-ND1, CCDC28A, C20orf204, TGFBI, HLA-DPA1, SNRNP25, SFN, HDHD5, CTSH, SNCA, COLEC12, CCL4, FAM174B, NR2C2AP, PBX1, C1QTNF4, CYB5R3, MAOB, CXCL12, GUCY1A1, KRT5, CCNDBP1, MKNK2, CSTA, COL1A2, ISYNA1, STC1, PGF, C1QA, RSPO3, MFAP5, TMEM273, AKR1C2, STARD9, EFEMP1, PAM, C1orf21, C7, GIMAP7, TCTN3, PLPP5, MS4A6A, MT-ND3, FOLR2, SCARA5, EI24, LYVE1, KNOP1, IAH1, SERPINF1, COL5A1, UGP2, MT-ND5, SLC2A8, SFRP2, SLC60A1, ECE1, PODXL, NINJ1, TPPP3, ALDH1A2, GGCX, MATN2, ACCS, ST3GAL2, ABCB7, TMEM176A, ABHD17A, GSTO1, KRT6A, ACP5, MT-ATP8, CEP20, PCTP, ATAD3C, FAM8A1, IL1B, PPM1K, GRN, COL14A1, MFSD6, EFNA1, TSPAN2, CHMP4A, LY6D, COL1A1, SLC12A9, FUCA1, ALG3, ABHD12, KRT13, GHDC, PLCE1, ACSM2A, RABGAP1L, ZBTB4, TMOD2, STK16, KRT1, C1S, NCALD, RAI14, DES, AVPR2, MRM2, HBB, HTATIP2, ATP2B4, MAPK3, HSPB8, COXFA4L2, COL6A3, CTSK, SLC40A1, FGF7, NREP, PIK3IP1, N4BP2L2, TMBIM1, APOBEC3G, SAMD9, CHID1, SEC22C, ARHGAP29, SPIN2B, N4BP2L1, PERP, SPOUT1, FKBP7, DNASE2, POLDIP2, HIGD1B, NSUN6, RARG, ANGPTL2, ZMIZ1, MT-ND4, TMEM218, AK9, AKNAD1, ENDOV, PCOLCE2, KCTD6, PDGFD, DGCR2, PTN, GLIPR1, TNFSF10, NOVA1, HSD3B7, CHLSN, ISCU, COL3A1, GSN, RAMP3, ADAMTS12, CD99, NMRAL1, FGFBP1, COQ9, FBLN5, ALDH2, SNAPIN, CALHM2, MT-CO2, THEM6, IGFBP6, NFASC, LIMD2, SULF1, COL4A1, COG7, MBP, LRP1, HBA1, GAS6, MTLN, DCN, C1orf50, MT-CO3, TSPAN7, CCND3, MT-ATP6, COL6A2, ANKH, HLA-DQA1, CHTF8, SSBP2, PRKCSH, DDX10, PALM, TCEA2, RARRES1, HOXC9, AKR1C1, GJA4, AAK1, TAGLN2, ANK2, RND3, PTGS2, KRT14, OGN, ECM1, MTUS1, COL6A1, ACSS1, NHLRC3, CDH13, C6orf141, PHAX, TJP2, COMP, PARD6G, IL10RB, HNRNPU, PLIN5, PLXDC2, CNOT10, ASPN, SMYD2, TBC1D17, MT-ND2, BBS2, CILP, TRAPPC6A, CFD, SLC66A3, PTGES, CRIP1, THBS2, LAYN, JCHAIN, CTHRC1, CWC22, ADH1B, MMP2, CCDC69, CCN5, RASSF4, LTBP4, PIK3C2G, HOOK2, GLIS3, CCL26, IGF2, C1RL, EIF3G, HMGN3, MGP, SMIM7, DPT, GUSB, PRKRA, CADM3, CD68, PER3, MGA, TM2D2, S100A2, PGRMC1, FBN1, MRC2, XRRA1, VAMP8, TSKU, PGAP4, GAS1, PTGFRN, HMCN1, MT-CO1, LUM, RBP1, HOXB4, DKK3, HLA-DRB5, LSP1, LMNB2, GPNMB, SPRR3, CCL21, UBL7, SMC2, C16orf86, PRELP, SMARCC1, RAB11FIP1, IL32, GPN3

Column: 41467_2020_20358_MOESM9_ESM.xlsx-LEC-downregulated-gene
Caption: of DEGs were detected in each cell type (Supplementary Fig. 3a and Supplementary Data **6**)  Supplementary Data 6
Genes (602): CHIC2, GJA1, HIF1A, CCT2, JUND, NAMPT, MTFP1, GLRX2, SMIM13, PTCHD3, DTWD2, GCSH, SLC25A25, DHX38, B3GNT5, ETV6, SNTB2, GTF3C4, TFB2M, SIK1, SNAPC1, TNS1, ACTL6A, ATF4, SOX4, PSMC3, MDM2, EIF3J, TRPM2, HNRNPA1L2, FAM13B, PPM1D, SERTAD1, RNF112, BCAR1, PAN3, SPHK1, CDYL2, ABL1, NFATC2, MT1E, STMN1, SNX14, SRSF3, FERMT2, NPNT, TAGAP, TMCC1, U2AF2, HSPA1A, MCL1, EIF4A1, CES4A, TDRD3, CTRL, HOXA3, INTS8, KRTAP4-11, CNIH3, ATP6V1D, PHLDA1, TMEM51, POLR2A, CXCR4, BRD2, INTS3, NPPC, SRGN, NPAS3, SCML1, PFDN2, TRIM16, H3-3B, GDF15, CXADR, METTL2A, SMOC1, NOL12, RPP30, MRC1, ZSCAN2, SRSF7, RASL11A, LY6H, JUN, MIDN, FAM234B, NEFM, TGFBR3, CYP4X1, CYTIP, DCTN6, THSD4, SPTLC1, CEP43, JDP2, BNIP2, RAB10, ACTA2, NME1, PNP, HOXD4, MCMBP, SNX10, MORF4L2, HLA-B, C11orf96, IRF8, VDAC1, CSRNP1, HSPE1, PDK4, LAG3, ZC3H12A, TANC1, LONRF3, YBX3, RAD23A, CPA3, MARK1, MARCHF5, ZNF175, CALHM6, HSPA6, SMAD7, CSNK1G3, SIAH2, TMEM44, WARS1, TUBB4B, FSCN1, ATF3, CLK1, ODC1, ACTB, CAMSAP1, EIF5A, PLXNA2, SIAH1, CCNL1, MAGOH, ECRG4, CCL19, BRIX1, MEMO1, BTG3, SIRT1, ATP6V0E2, NFKB2, NCKAP1, SERPINE1, LRRC8A, SACK1D, NBEAL1, NR2F1, DNAJB1, ZFPM2, UBE2S, PURA, GSTT1, CWC25, ATP1A1, CD14, HNRNPH1, ME2, CDK8, ARHGAP23, JAG1, FHL5, DNAJB4, MORN3, DNAJA1, H3-5, UBQLN1, JAKMIP1, KLF10, SLC16A11, DUSP1, SFRP4, PRR5L, ADAMTS1, EGR1, PPP5C, LUZP1, TNFAIP2, DCUN1D3, LRPPRC, RGS5, DDX21, NSUN2, TBC1D9, SP3, RRAGC, SS18L2, TUBA1C, EXOSC6, CTSC, TMEM52, PTPN12, PTBP1, RORA, CLSTN3, MRPL15, TAGLN, NFKBIA, IFI27, FRMD6, FANCC, SVIP, USP54, PDCL3, UBE2N, TNFRSF10D, NFKB1, PDP1, ZNF281, CSE1L, NICOL1, CDKN2AIP, KYAT1, STK17B, CHI3L2, ZFP36, ATAD1, CHMP1B, FOSB, SRPRB, MT1M, TRA2A, PPP2R1B, PTP4A3, LEKR1, SEMA3D, CYP7B1, MANEA, CREM, SRGAP3, NPY, DRG2, VEZF1, FKBP5, DKK1, MRM3, NLGN4X, NKX3-1, LDB2, HNRNPF, HSD17B4, EHD4, STX6, CHRNA5, TMEM11, EPM2A, WTAP, HSPA14, ADAMTS4, SNAP29, ROBO4, DIPK2A, NFKBIZ, TCF7, RERGL, DYRK1A, LAPTM4B, LRCH2, VMP1, CCL14, ERO1B, POLE2, ITPRID2, TIPARP, NCOA7, GADD45B, GNG5B, LBH, BHLHE40, STRN3, ILF3, HMGCS1, NRIP1, PITPNC1, TMEM70, ADAMTS9, KBTBD8, ADAM15, FABP5, NPPA, SGK1, NEDD9, NANS, RNF19B, HSPA8, KLHL18, BCL2L11, CYP1B1, IL7R, ZFAND2A, BMP2, TOB1, ANKRD40, TFEB, CTSG, MIX23, RUSC1, RPS17, HSP90AA1, TMEM158, LDHA, UROD, RRBP1, MEAF6, ARRDC3, ACIN1, EPAS1, IRAK1, SLC27A3, CH25H, SDE2, EIF4A3, MYC, EIF2S1, BTG1, LRCH1, MAPRE1, OASL, TRA2B, MTFR2, PUS7, IRF2BPL, HS3ST1, HES1, PLK2, CCL13, USF2, SPTSSA, BTN3A2, CSF2, LMNA, ST7L, DIPK2B, POMC, CDS2, TMTC4, KBTBD2, CELF1, BRMS1L, KCNE4, BZW2, ETV5, PORCN, DPM1, HEXIM1, NDUFAF1, PCDH1, RELB, NACA2, LRATD1, FBXO28, ANKRD37, COQ4, SIN3A, FXYD2, GBE1, LRRC34, FOXO4, RASD1, STAT3, TRIM36, CDKN1A, PHLDB2, PICALM, DDIT3, TLE1, RPL22L1, EVA1C, FOS, C16orf54, ACKR5, SLC38A2, IQSEC3, SRP54, MIDEAS, PTX3, DACT3, ARF6, DUSP2, RNF139, THBD, KLF2, TRIB1, KLF4, TSTD3P, DDX5, PLK3, KLF3, FHL2, LYNX1, CLK3, MT1A, CDC42, TUBA1A, ACTR5, TC2N, UPP1, TAF5L, ITGA2, ID2, C9orf72, ASXL2, MAP1B, SIRAL2, MOXD1, RASSF3, NOTCH1, MYOM1, DLC1, CD83, CYCS, ZSWIM6, NFKBID, PLCB4, PTRH2, TAMALIN, MGLL, HOXD10, BCL10, SLC2A3, DDX3X, TSPAN18, PLEKHO2, HSPA1B, FDX1, C2CD4B, EGR3, PRKAA2, PDK1, CCDC157, SERPINE2, PATL2, MID1, CEP170, BIRC7, TMX1, FAM133B, SLC25A33, GOLT1B, CACTIN, NOL10, QSOX1, TPSAB1, DENND6A, STOM, TNFAIP3, TMEM88, RAP1GDS1, KDM6B, SLC25A39, PHF3, MGME1, DHRS9, HNRNPA3, KAT2A, UTP4, ECPAS, ACKR1, JUNB, SBDS, SEMA3A, CRNKL1, SMARCA5, HNRNPM, RSRC2, STT3B, DUSP5, MED24, NPTN, FKBP1C, PPFIA1, FLT4, SFPQ, IRAK2, GPR65, VSIG10L, TASOR2, NR4A1, GMCL1, ZBTB2, TENT5C, LLPH, CYP20A1, ZBTB10, AHR, RNF113A, SPRY1, GPIHBP1, NT5C2, LOX, CAMKK2, SMN1, APOLD1, NXT1, WSCD1, SEMA3F, PDIA4, TMEM185B, SCIMP, CKS2, ID1, BTG2, TSC22D2, BRD9, CAVIN2, MSMP, AMD1, PDPN, EPC1, ITPRIP, CCL2, TNFRSF12A, CTNNB1, C5, DNASE1L3, MRPS35, TMEM68, CCDC59, LACTB, PURB, TBCE, SLC35E4, ATP8B1, IER2, LSMEM1, ITIH3, ZNF507, FABP4, CLEC4M, NRAS, ARG2, HBEGF, AKAP12, NPR1, MAFF, ICAM1, C17orf67, IGLL5, DAPK1, IFRD1, PRSS23, WFDC2, BRPF1, HYOU1, SOST, GABPA, NR4A2, GAR1, NDUFAF4, PHLDA2, KAT6B, ANKRD29, RGS16, ARL5B, PLN, SLC25A22, SLC5A12, BCAT1, PELO, CXCL2, OLFM1, GCC1, CCNH, GPR183, PPP1R15A, SLC41A1, H4C5, YWHAZ, LIF, HOXD1, IRF1, SCAMP1, CLK4, PRPF19, SEMA4A, UBC, CITED2, GNAI3, MT2A, SELENON, HPSE, NYNRIN, HSPH1, MMS19, LGALSL, NGF, GLRB, DCBLD1, SLC26A4, SOCS3, BAG3, NME2, OSBP2, IL10, KCTD12
